Paper: PMC4290683
Gene lists read by software from the paper's tables and supplementary files (Rummagene). Names were converted to human gene symbols, whatever the organism studied; row order is not kept.

Column: 1752-0509-8-S4-S1.nxml--Unnamed_0
Caption: Table **5**  Influential TFs identified in pancreatic (normal vs PDAC) and breast (BRCA1 vs BRCA2) tumoursTFTBPBACH1POU3F2RREB1ATF6SRFSTAT5BSIN3ATCF4TAL1CEBPβSOX9GATA3STAT1STAT5ANFκB1IRF2GATA2FOXO1ESR1PPARγTP53YY1STAT3MYBGATA1FOXA1MSX1HSF2FOXO3PPARαFOSSP1TCF3CEBPαNFκB2JUNAHRXBP1HSF1IRF7
Genes (37): AHR, ATF6, BACH1, BRCA1, CEBPA, ESR1, FOS, FOXO1, FOXO3, GATA2, HSF1, HSF2, IRF2, IRF7, JUNB, MAX, MSX1, MYB, NFASC, POU3F2, PPARA, RREB1, SIN3A, SOX9, SP1, SRF, STAT1, STAT3, STAT5A, STAT5B, TAL1, TBP, TCF3, TF, TP53, XBP1, YY1

Column: 1752-0509-8-S4-S1.nxml--Unnamed_6
Genes (39): AHR, ATF6, BACH1, CEBPA, ESR1, FOS, FOXA1, FOXO1, FOXO3, GATA1, GATA2, GATA3, HSF1, HSF2, IRF2, IRF7, JUN, MSX1, MYB, NFASC, POU3F2, PPARA, RREB1, SIN3A, SOX9, SP1, SRF, STAT1, STAT3, STAT5A, STAT5B, TAL1, TBP, TCF3, TCF4, TF, TP53, XBP1, YY1
